Paper: PMC9926862
Gene lists read by software from the paper's tables and supplementary files (Rummagene). Names were converted to human gene symbols, whatever the organism studied; row order is not kept.

Column: 40104_2022_826_MOESM1_ESM.xlsx-Table_S5-Unnamed_3
Caption: 74 geese, including swan geese (n = 4; origin, China), greylag goose (n = **1**)  Additional file 1: Table S1. Sample sources of domestic geese; Table S2. Summary of genome sequencing and mapping statistics; Table S3. Summary of SNPs and indels; Table S4. Results of D statistics; Table S5. Gene names in top 5% introgression regions; Table S6. Total GO terms of genes located in top 5% introgression regions; Table S7. The parameters estimated in the demographic model; Table S8. Prediction of transcription factor binding sites in the IGF1 5′ regulatory region
Genes (1251): CPO, KLHL32, MTREX, PCDH17, NFATC3, ANLN, SAP30, EEF1E1, LVRN, MANSC4, ALDH7A1, MINPP1, TBC1D32, AOAH, DNAJC25, MEIS2, AR, PRMT7, BBS9, WDFY3, TTLL1, CEP170, TMEM62, USP38, CDH22, VGLL3, AGXT2, GCM2, CACNA1D, ITPR2, RWDD2B, MINAR2, SLC8A1, NAA35, TYRP1, ADAMTS5, NFIL3, CNPY3, PRKN, MSC, SLCO1C1, ACP6, FHIP1A, ABCB5, EXOC2, RYR2, WDR64, ASAH2, MIDEAS, OPRM1, REP15, MMP9, DPH6, INO80D, SUGCT, TVP23A, HSPB3, DNAJC12, NDUFAF4, SCUBE1, TPD52L1, SDCCAG8, LANCL2, SERINC1, F13A1, BNC2, CIITA, ZNF644, MAP9, PAQR3, PTK7, FASTKD2, NOL10, CRIPTO, FST, CKS2, NOVA1, EEF2K, SMIM13, IQCK, WDR36, EHBP1, DNAJC8, OSTF1, GREM2, PSMA2, PLAA, ZNF462, KITLG, POFUT3, MED21, LARP1B, CTSL, CORO2A, MORN2, IL7R, HDDC2, TSLIG3B, TSTD2, LSM6, MCC, GALNTL6, STAB2, FBXO38, TMEM87A, BRIX1, GADD45G, CNTNAP2, MRPL50, ASB5, TLR2, JARID2, ANO2, HPGD, VIP, MAP1LC3C, TNFRSF17, MLLT3, SEC31B, RIBC2, NBAS, SLC45A2, COMMD1, SMPDL3B, CSMD3, FBN2, ACER2, GMDS, RASGRP1, B4GALT1, ITGA2, PARN, NINL, HEY2, PLTP, GRAMD2B, REEP5, DYNLT2, SMS, INPP4B, MLH1, FNDC1, EMC2, OSBPL10, NPY2R, HEPH, BMP2K, CDH20, VSX1, GUCY1A1, ACO1, LTBP1, SCFD2, FHIT, RWDD4, SCCPDH, MAN1A1, BBX, NDOR1, CDS1, AGA, TRPM6, MICU3, PPP2R5D, GCLM, HMGB2, ENPP6, CDH10, PTEN, DEPDC1B, RASL11B, CHRNB3, CD40, BMAL1, HEMGN, TOM1, CCDC141, GJA8, AMER3, DCP2, NRP2, SPX, ARHGEF4, TMED5, GANC, NR3C2, GUCY1B1, RXFP1, A1CF, KRAS, FGA, FIP1L1, AKT3, PSD3, OPN3, KCNH8, BFAR, SEMA5B, ATF7IP2, PTH, KDM1A, EEF1B2, SMYD3, SLC38A9, NCOA7, NR2F1, C8G, SNAP23, ATOH7, PDILT, PARVA, NOXA1, HNRNPR, HAPLN1, HNF4G, FSD1L, MAP3K1, ARHGAP10, CBR4, CHDH, SNRPB, RPA2, DPP4, LPL, KNOP1, PPFIA2, FAT1, TM7SF3, FAM180A, EDNRA, UPK3A, LRRC19, RFK, CDH12, GBF1, ADGB, THUMPD2, PI15, NCOA2, DPF3, PYGB, DAB2, FEM1C, SVEP1, INHBA, SLCO4C1, FZD8, FGF20, CDKN2AIP, PTN, BTBD8, ZBTB2, MCCC1, MTMR7, ATAD1, KLHDC3, PRKG1, ZFYVE1, CACNA2D3, IGFBP1, GLRB, PLCXD3, TEAD1, PPP1R8, RMND1, LITAF, CEP78, MYCT1, TENM2, DGKB, SPAG17, SETD7, AGPS, TSNARE1, MYCN, SYNE1, KIAA0319, KCNJ15, PRKAA1, LRP2, HTR4, ELP1, DDX27, PJVK, SOCS1, BLOC1S5, POLR1B, TBC1D9, PIK3R1, NUMB, HNRNPLL, DNAJA1, LINGO2, CCNJL, FOCAD, NEURL2, KCNN2, POC1B, COQ7, TTL, DDX60, MMAA, EGFR, NRXN1, ALDH1L2, MFAP3L, TLL1, CFAP210, PHF2, PPIP5K2, GLMN, GLI2, PDE4D, NDUFS1, VPS37A, RAB3C, TOP3B, ARMC2, FKTN, ZC3H7A, FBLN2, SNX21, CTSO, HAO2, STOX1, ETV1, MAPKBP1, DCHS2, TTLL12, NOCT, TRHR, LRRN3, CSMD1, PDXDC1, EDA2R, PSAT1, SFRP4, NIT2, ERCC8, DUS2, DDX28, DOK6, NTF3, TEK, PRMT9, STARD3NL, FBXW7, PPIC, LPAR1, HMGXB4, YDJC, ATP6V1C2, KCNH7, RALA, SPIN1, NRSN1, MEOX2, PGAP4, ELMOD2, ARL15, DDX1, EIF4A3, LMO1, LYRM1, DHX29, PLA2G4F, ABCD3, CYRIA, TMEM130, PRLH, FRG1, FABP7, FGF5, PDZD9, HS3ST5, KNDC1, FBLN1, CLGN, PSEN1, NEK1, ST3GAL6, CREBL2, ALCAM, SESN1, ITGA1, MAS1, LRRC57, NRN1, PDE6B, ARL4A, CADM2, PTGR1, KLHL24, CEP120, GFOD1, TECR, CCNY, HERC4, PRRC1, PTHLH, GBE1, NDUFB8, CNKSR3, CD164, PPIG, FGD3, NCOA5, CCDC18, EPHA6, DNAL1, MTPN, F3, ADAM23, CD226, CRPPA, RGS7, ADCY1, ZNFX1, RPS3A, UBR1, VWA3A, ASIC5, BRD9, DCUN1D1, GABRB2, TLE4, GATB, BMAL2, TSHR, CNOT7, RAD1, BHLHE41, SNX24, XPA, RNF20, MAP4K3, ANKRD34B, ABCE1, RIOK1, SH3D19, PTGDS, TMPRSS15, DNTTIP2, AP3S1, GABRG2, NTAN1, LRRC2, HACD4, MC4R, C1QTNF2, CDC42SE2, TRIM66, RIMS2, MGAT4C, TBC1D7, LRATD1, ELOVL2, DSCAM, TICAM2, PI4KA, PHOSPHO2, CMSS1, GINS1, ROBO2, MEA1, GPR148, XKR8, HSD17B3, CKMT2, FBXO8, ADSS2, EIF3E, IFIH1, CDC14B, ESRP2, FAM131B, G6PC2, PTPDC1, SHPRH, SH3RF1, TYRO3, KLHL2, CRYBG3, RPL37, ARHGAP11A, RBM45, ING2, ARB2A, PLA2G15, SLC35B3, RABL6, ARFIP1, IL12B, SCD, OSBPL6, ENY2, PPID, NCBP1, RDH8, ZNF608, GPX8, PDIA5, GIN1, TTC27, TMEM131L, BIRC6, AGTPBP1, ARL14EPL, RBM25, GPCPD1, SESTD1, IDUA, CDH9, HINT3, MGST2, CEP57L1, IGF2R, DIO2, TRDN, EFNA5, MANSC1, POU1F1, STK17A, GJD4, NMRK1, ITGB8, NPAS4, FMN2, SLC44A1, ANXA10, WNK2, TRIP13, KCNRG, RNF144B, CEP20, MUSK, CHODL, PRLR, KDM1B, MYRIP, DGKI, PPFIBP1, MAML3, TTC29, CCK, FNIP2, ABCC1, STARD4, CMAS, PACRG, TMEM192, USP47, ZNF385D, ST8SIA4, MACC1, LAMP3, PCM1, CHRNA6, S1PR3, ERMARD, RAB32, STT3B, NEIL3, DNAI7, POU4F2, PPM1K, PPIL6, SOS1, CDAN1, VCAN, TSPO, SLC10A7, EYA1, FAP, DCDC2, PAH, SYT17, TENM3, WDR17, PCDH18, DDX4, HGF, SLU7, B3GNT2, FAM151B, ACAT2, PRDM14, EXD3, TMOD1, HSPA4L, MND1, PTAR1, GALM, CHGB, GPM6A, NEDD9, SLC35H1, MRS2, ZC3H12B, SYCP2L, RNF217, PRSS12, MRPS6, FAM3D, DNA2, DCSTAMP, TPPP, WWC2, SERPIND1, TMEM38B, XKR9, SHC3, BMP6, CCDC125, RUFY2, RBM46, DCAF4, MCAT, TMEM144, CD36, NRG1, ICA1, TJP2, AUH, STOX2, ARL6, KCNV1, ANKS4B, SEMA3C, ATL2, DGKQ, TGFBR3, ZDHHC2, METTL25, PDE11A, KALRN, NME8, SLC5A3, MTF2, PTGR2, NINJ1, NKAIN2, ATP5ME, LMNTD1, RXFP3, CCDC112, GEMIN6, TMEM178A, DKK3, MTR, THAP1, DESI2, GSPT1, GCNT1, OPHN1, PIP5K1B, BBS5, SYK, CAAP1, GADL1, SLC25A31, FNTA, SLC44A3, NRIP1, PAPLN, WDR27, TWIST1, CTXN3, RGS17, MAB21L2, RRN3, ERI2, ROR2, PMCH, PDGFC, CHRM2, ANKRD55, CDO1, MYLK, WDPCP, MBOAT1, SLC24A2, KLHL6, FAM168B, SLC12A5, THEMIS2, PTCRA, LDAF1, RNF150, PCDH10, HIF1AN, VSIG4, GCG, ARHGEF3, DNAJC21, PDIA6, STK38L, KCNE2, BTBD10, RANBP3L, AMACR, STX12, TTBK2, XYLT1, FBXL15, ATP10B, TBX15, POLR3E, SSPN, GJA5, GLRA3, ACTR8, MEGF10, MAMDC4, DCTD, GRIN3A, MCM8, FAT4, CLIC6, AGPAT4, RNF182, LURAP1L, ZNF474, TMEM154, MTRF1L, CTSA, HSPA13, SLC6A17, CMKLR2, DYTN, TUSC3, ST8SIA1, HTR1F, FGB, TRRAP, COL8A1, MTNR1A, RAI14, CAPSL, ETFDH, GPRC5B, SPCS3, TRPS1, SLC7A2, IL31RA, ZFYVE16, HEMK2, NOAZFP, KCNB2, JPH1, AKR1D1, PCIF1, PJA2, ROBO1, HHIP, IFT74, SMIM11, CHRM3, TNNC2, LYRM4, MGARP, ALDOB, ESR1, ATP11B, SPRED1, LY86, FANCC, OSGIN1, CCDC14, LMBRD2, CHMP2B, PSMD14, STAC, PARPBP, GALNT4, HFM1, VOPP1, DHFR, SDF2L1, ACOT8, RASSF9, SNN, NDUFAF2, SYBU, EPDR1, GPBP1, VEGFC, WNT5A, LRRTM3, ZNF106, FUT9, ISX, FKBP7, EPHX4, PDE3A, SCOC, CCDC59, IRX1, PTCH1, UBE2L3, WNT7A, ZFPM2, TMEM175, ALDH5A1, TTC1, DCBLD2, DIRAS2, DACT2, MGA, SNX29, MPPED1, PTAFR, C6, CTNNA3, LDHB, ATP9B, MYH11, IGSF6, FXN, SEMA4D, CCAR1, YEATS2, ATP2B1, LRBA, ANTXR2, TBC1D2, ZDBF2, SMC1B, SMOC2, GPR141, TMEM17, NFATC1, DCUN1D3, NADK2, CEP44, ZBTB18, ZMPSTE24, METTL9, MAP3K4, MYPN, TMC7, CDKAL1, FAM120A, RSL1D1, PEX6, COMMD10, NFKB2, FBXL17, TRAM1, LAMA4, TRIM36, CLCN3, ENTPD8, ERC2, TPK1, TEKT5, BLVRA, TET1, TFB2M, SPOCK3, PHEX, ALX1, SLC4A10, GYS2, ABCB11, GREM1, DHRS9, CDKN1B, HDAC2, C9, RSPO2, SNX18, FGG, NTRK2, TMEM74, GPHRB, HECW1, GRM1, SEMA6A, PLD5, ELMO2, SFRP2, STXBP5, EDF1, OLFM4, ENTREP1, MPDZ, NDUFS4, MARF1, TXNDC11, ZNF827, TTN, THBS2, GJA1, ZBTB24, OTX1, CAMK4, SCAF8, PRDM6, NUDCD1, ITGB5, FNBP1L, TRANK1, DCLK2, KCNJ8, MICAL2, PKD2L1, SMU1, PHACTR1, FAR1, SUSD3, APTX, FYB1, TMEM196, PBLD, FERD3L, MPV17L, RORB, FHDC1, POU6F2, MAN2A1, RPAP1, ZNF335, PTGER4, BRDT, YTHDC2, ADRA1B, FEZ2, TRAF2, PHF10, VIT, SEC61G, PALLD, SPATA4, KLC4, MSN, PRXL2C, LNX1, DR1, BMP3, MOB3B, UMAD1, PLK2, CNST, RCAN1, GLI3, HTR1D, RRP36, FGFR1OP2, SIRAL2, TMEM215, PDE1C, PWWP2A, SIX2, AK9, WNT7B, HABP4, EIF1B, TOPORS, MRPL18, PSD, MSMO1, KDM7A, HMOX1, CRISPLD1, GOLM1, RNF170, LTN1, MBTPS2, ABCA1, LAS1L, SPTBN5, TMEM184C, TCP1, APBA1, SGMS1, TRIM13, ACTN2, FMN1, RPL5, HSF2, GPR19, COL12A1, PIGM, KLHL42, ABHD12, OTOA, NCAM2, CDK13, TBC1D23, HIC2, IGF1, ANGPT1, SLCO5A1, ENTPD6, EBAG9, EDIL3, TDRD7, MRPS5, LRATD2, SLC26A1, PACSIN2, CCDC66, AGMO, LUZP1, LIPI, NXPH1, SECISBP2, IGFBP3, MFSD8, PAX2, GABRA1, SLC22A7, DEK, PLPP1, TRPA1, ASAH1, RIGI, TXN, CRLS1, KCNJ6, NUDT12, DCPH1, KLF4, EVI5, GALNT18, DTNBP1, GASK1B, CAMKMT, SMC2, UMPS, SPTLC1, FGL1, PTTG1, AMPH, GPLD1, MCM5, IL15, PLEKHA3, SALL3, ADAMTS12, PDZK1, PLRG1, RALB, NTS, KCMF1, MSH3, BCAR3, DEXI, TRMT6, PLK4, IFNK, RPAP2, EFCAB6, JMJD7, TOMM70, KLHL41, TXNDC5, EHD4, ARPP21, MRTFB, CSNK1G3, GDAP1, ERCC6L2, E2F3, CDH18, CCP110, SOD2, APPL2, ELOVL7, FOXG1, CCDC91, GDE1, ATXN10, RASSF8, TRIM2, LTK, CDR2, SMAD1, CLVS2, A4GALT, EXO1, VPS39, CTDP1, TUT7, FAM20C, SLC41A2, ADAMTS19, SNX2, TBR1, RASGRF2, INTU, BORCS5, GABRA6, ABCA4, CDC7, ELMO1, GPR139, SPEF2, TSPAN19, CPE, THUMPD1, PAM, ERG, FASTKD1, DAPK1, MGAT4D, STARD9, ARFGAP3, KIF26B, BCL9, MCF2L2, RREB1, TASOR, ARHGEF33, SCRG1, ISCA1, FIGN, ARHGAP29, SULT4A1, WNT8B, CD83, RTTN, HNRNPH3, PELO, NUBP1, CDC20B, MRPL32, FARS2, IMMP2L, GRIN2A, PDGFRL, IL17RB, PKIB, SMPD3, TMEM150A, FBXO5, ESM1, DUSP6, SP4, GALNT7, WTAP, CRIM1, ETFRF1, VPS41, DCLK3, LACTB2, SCG5, PNLDC1, SNAP29, GPR63, EMP2, DSP, SLC25A16, DUSP16, SOX2, AKAP12, ETS2, BASP1, INTS13, CXADR, TRAPPC11, FER, OXR1, GAK, LRRIQ1, PAPSS2, CHSY3, CUEDC2, CCDC102B, CARNMT1, LMNB1, PRL, IPCEF1, INHBB, HPCAL1, CCDC170, TMTC3, MANEA, LRP12, USP46, MRPS35, PIGG, WARS2, ZP2, SLC12A4, ELF2, MDH1B, TTBK1, RUNX1, SIRT1, DIPK1A, SNCAIP, SATB1, YAE1, SMPDL3A, SULF1, FABP6, DNAH3, PHAX, CCNDBP1, KLF7, LRTM1, POLR1F, ADCYAP1, EYA3, TMC5, SLC37A3, NDE1, TTC33, ANAPC10, SRF, MTUS1, ABCC9, OTUD4, HDAC9, IL6ST, CEP290, GLCCI1, SAMSN1, C1QTNF3, ODC1, NAA15, PGGT1B, ISOC1, AMBP, SSR1, TDO2, CAPN3, SLC7A6OS, LARGE1, SLC7A6, ECPAS, SLC12A2, PRR16, SOX4, RAD23B, YIPF6, CRYM, SLC25A46, FAR2, C7, WASHC4, SPINK4, CEP128, NUP37, DHX57, SGCZ, FILIP1L, FBXW5, DPYS

Column: 40104_2022_826_MOESM1_ESM.xlsx-Table_S8-Unnamed_1
Genes (25): KLF6, ZNF384, FOXI1, KLF10, FOXD2, SP1, KLF14, FOXL1, MSANTD3, EGR2, HES2, ISL2, MAFK, PAX5, KLF9, SRY, ZSCAN4, KLF4, HES1, RUNX1, SP3, TBX3, SP9, FOXP3, KLF2
